Paper: PMC7649975 (part 4 of 4)
Source: Rummagene, which extracts columns of genes from supplementary tables. Genes are given as human symbols even where the study used another organism, and not in the table's order.

Column: mmc8.xlsx-B_cells-Gene
Caption: Table E7
Genes (2498): A1BG, AAMP, ABCB4, ABCB7, ABCE1, ABCF1, ABHD13, ABHD14B, ABI1, ABRACL, ABT1, ABTB1, ACADM, ACADVL, ACAP1, ACAP2, ACAT1, ACO2, ACP1, ACP5, ACSS1, ACTB, ACTG1, ACTR1B, ACTR2, ACTR3, ADAM10, ADAM19, ADAM28, ADAR, ADD1, ADD3, ADH5, ADIPOR1, ADK, ADPGK, AFF3, AFF4, AFTPH, AGPAT5, AHNAK, AHSA1, AIDA, AIMP1, AIP, AK6, AKAP13, AKAP9, AKIRIN1, AKIRIN2, AKNA, AKR1A1, AKR1B1, AKR7A2, ALDH16A1, ALDH9A1, ALDOA, ALG13, ALKBH5, ALKBH7, ALOX5, ALOX5AP, AMD1, ANAPC11, ANAPC16, ANAPC5, ANGPT2, ANKLE2, ANKRD10, ANKRD11, ANKRD12, ANKRD13A, ANKRD44, ANKRD49, ANP32A, ANP32B, ANP32E, ANTKMT, ANXA11, ANXA2, ANXA6, ANXA7, AP1B1, AP1M1, AP1S2, AP2B1, AP2M1, AP2S1, AP3B1, AP3S1, APBB1IP, APEX1, APH1A, APIP, APLP2, APOBEC3C, APOBEC3G, APP, APPL1, APRT, ARF1, ARF4, ARF5, ARF6, ARFGAP2, ARGLU1, ARHGAP15, ARHGAP17, ARHGAP24, ARHGAP25, ARHGAP30, ARHGAP4, ARHGAP45, ARHGAP9, ARHGDIA, ARHGDIB, ARHGEF1, ARHGEF2, ARID1A, ARID1B, ARID4B, ARID5A, ARID5B, ARL14EP, ARL2BP, ARL4A, ARL5A, ARL6IP1, ARL6IP4, ARL6IP5, ARLN, ARPC1A, ARPC1B, ARPC2, ARPC3, ARPC4, ARPC5, ARPC5L, ARPP19, ARRDC2, ARRDC3, ASAH1, ASCC2, ASH1L, ATF1, ATF4, ATF6, ATF6B, ATF7IP, ATF7IP2, ATG12, ATG3, ATIC, ATM, ATOX1, ATP2A3, ATP2B1, ATP5F1A, ATP5F1B, ATP5F1C, ATP5F1D, ATP5F1E, ATP5IF1, ATP5MC1, ATP5MC2, ATP5MC3, ATP5ME, ATP5MF, ATP5MG, ATP5MJ, ATP5MK, ATP5PB, ATP5PD, ATP5PF, ATP5PO, ATP6AP2, ATP6V0B, ATP6V0D1, ATP6V0E1, ATP6V1E1, ATP6V1F, ATP6V1G1, ATRAID, ATRX, AUP1, AURKAIP1, AZIN1, B2M, B4GALT1, BABAM1, BACH2, BAD, BAG1, BAG5, BAG6, BANF1, BANK1, BASP1, BAX, BAZ1A, BAZ2A, BBLN, BBX, BCAP29, BCAP31, BCAS2, BCAS4, BCL11A, BCL2, BCL7A, BCLAF1, BEX4, BFAR, BIN1, BIN2, BIRC3, BIRC6, BLCAP, BLK, BLNK, BLOC1S1, BLOC1S2, BLOC1S4, BLOC1S6, BNIP2, BNIP3L, BOD1L1, BORCS7, BPTF, BRAF, BRD2, BRD4, BRK1, BRMS1, BSDC1, BSG, BST2, BTF3, BTF3L4, BTG1, BTG2, BTK, BTLA, BTN3A2, BUB3, BUD23, BUD31, BZW1, C11orf58, C12orf57, C12orf75, C16orf54, C19orf25, C19orf53, C1D, C1QBP, C1orf162, C1orf56, C5orf15, C6orf62, C8orf33, C9orf78, CACYBP, CALHM6, CALM1, CALM2, CALM3, CALR, CAMK1D, CAMLG, CAMTA1, CAND1, CANX, CAP1, CAPG, CAPN1, CAPZA1, CAPZA2, CAPZB, CARD16, CARD8, CARHSP1, CASP4, CAST, CAT, CBR4, CBX3, CBX5, CCAR1, CCDC107, CCDC12, CCDC14, CCDC32, CCDC50, CCDC57, CCDC59, CCDC66, CCDC69, CCDC85B, CCDC90B, CCM2, CCNB1IP1, CCND3, CCNDBP1, CCNG1, CCNG2, CCNH, CCNI, CCNL1, CCR6, CCR7, CCS, CCT2, CCT3, CCT4, CCT5, CCT6A, CCT7, CCT8, CD164, CD180, CD19, CD200, CD22, CD24, CD27, CD320, CD37, CD40, CD44, CD46, CD47, CD48, CD52, CD53, CD55, CD63, CD69, CD72, CD74, CD79A, CD79B, CD81, CD82, CD83, CD99, CDC123, CDC25B, CDC26, CDC37, CDC40, CDC42, CDC42SE1, CDC42SE2, CDC5L, CDCA7L, CDK12, CDK13, CDK2AP2, CDK5RAP3, CDKN1B, CDKN2D, CEBPB, CEBPZ, CEBPZOS, CELF1, CELF2, CEMIP2, CEPT1, CERS4, CFAP97, CFDP1, CFL1, CFLAR, CGGBP1, CHCHD10, CHCHD2, CHCHD5, CHCHD7, CHD1, CHD2, CHD4, CHD9, CHI3L2, CHLSN, CHMP1B, CHMP2A, CHMP2B, CHMP3, CHMP4A, CHMP4B, CHMP5, CHMP7, CHORDC1, CHPT1, CHRAC1, CHST12, CHURC1, CIAO2A, CIAO2B, CIB1, CIITA, CIRBP, CIRSR, CISD2, CKLF, CKS1B, CLASRP, CLEC2B, CLEC2D, CLIC1, CLK1, CLMB, CLNS1A, CLPP, CLTA, CMPK1, CMSS1, CMTM6, CMTM7, CNBP, CNDP2, CNFN, CNIH1, CNN2, CNOT1, CNOT2, CNOT4, CNOT7, CNPPD1, CNPY2, CNPY3, CNTRL, COA1, COA4, COA8, COMMD3, COMMD6, COMMD7, COMMD8, COPA, COPE, COPS6, COPS9, COPZ1, CORO1A, COTL1, COX11, COX14, COX17, COX19, COX20, COX4I1, COX5A, COX5B, COX6A1, COX6B1, COX6C, COX7A2, COX7A2L, COX7B, COX7C, COX8A, COXFA4, CPNE1, CPNE3, CPNE5, CRBN, CREB1, CREBRF, CRELD2, CRIP1, CRLF3, CRTC3, CRYZL1, CSDE1, CSK, CSNK1A1, CSNK1G3, CSNK2A1, CSNK2B, CSTB, CTCF, CTDNEP1, CTDSP1, CTDSP2, CTNNB1, CTNNBL1, CTSH, CTSS, CTSZ, CUL3, CUTA, CUX1, CWC15, CWF19L2, CXCR4, CXCR5, CXXC5, CXorf38, CYB561A3, CYB5A, CYB5B, CYB5R3, CYB5R4, CYBA, CYBB, CYBC1, CYC1, CYCS, CYFIP2, CYLD, CYRIB, CYSLTR1, CYTH1, CYTH4, CYTIP, DAD1, DAP3, DAPP1, DARS1, DAXX, DAZAP2, DBI, DBNL, DCAF13, DCAF7, DCK, DCLRE1C, DCP2, DCTN2, DCTN3, DCXR, DDAH2, DDOST, DDT, DDX1, DDX17, DDX18, DDX21, DDX24, DDX27, DDX39A, DDX3X, DDX46, DDX5, DDX50, DDX6, DECR1, DEF8, DEGS1, DEK, DENND1C, DENND4A, DENR, DEPDC5, DERL2, DERL3, DGKD, DGUOK, DHPS, DHRS7, DHX36, DHX9, DKC1, DMAC1, DNAJA1, DNAJB14, DNAJB6, DNAJB9, DNAJC10, DNAJC15, DNAJC19, DNAJC4, DNAJC7, DNAJC8, DNPH1, DOCK8, DPF2, DPM3, DPP7, DPY30, DRAM2, DRAP1, DRG1, DSTN, DTNBP1, DUSP1, DUSP11, DUSP22, DUT, DYNC1H1, DYNC1I2, DYNC1LI1, DYNLL1, DYNLRB1, DYRK4, EAF2, EAPP, EBF1, EBNA1BP2, ECH1, ECHDC1, ECHS1, EDF1, EEF1A1, EEF1B2, EEF1D, EEF2, EFHC1, EHD1, EHMT2, EID1, EIF1, EIF1AX, EIF1B, EIF2A, EIF2S2, EIF2S3, EIF3A, EIF3B, EIF3D, EIF3E, EIF3F, EIF3G, EIF3H, EIF3I, EIF3J, EIF3K, EIF3L, EIF3M, EIF4A1, EIF4A2, EIF4B, EIF4E, EIF4E2, EIF4G2, EIF4H, EIF5, EIF5A, EIF5B, EIF6, ELAVL1, ELF1, ELF2, ELK4, ELOB, ELOC, ELOF1, ELOVL5, ELP2, EMB, EMC10, EMC4, EMC6, EMC7, EMG1, EML4, EMP3, ENO1, ENSA, ENY2, EPB41, EPC1, EPM2AIP1, EPRS1, EPS15, ERCC1, ERGIC1, ERGIC3, ERH, ERICH1, ERP29, ERP44, ERV3-1, ESD, ESF1, ETFB, ETFRF1, ETNK1, ETS1, EVI2A, EVI2B, EVL, EWSR1, EXOG, EZR, FAABTP, FAAP20, FAM107B, FAM133B, FAM13B, FAM162A, FAM174C, FAM177B, FAM204A, FAM32A, FAM3C, FAM43A, FAU, FBL, FBXL3, FBXL5, FBXO3, FBXO42, FBXO7, FBXW5, FCER2, FCGR2B, FCGRT, FCHSD2, FCMR, FCRL1, FCRL2, FCRL3, FCRL5, FCRLA, FDFT1, FDPS, FDX1, FERMT3, FGD2, FGFR1OP2, FGR, FH, FIBP, FIS1, FKBP1A, FKBP2, FKBP3, FKBP8, FLI1, FLNA, FLOT2, FMC1, FMNL1, FNBP1, FNBP4, FNIP1, FNTA, FOS, FOXN3, FOXP1, FRG1, FSAF1, FTH1, FTL, FUBP1, FUNDC2, FUS, FXR1, FXYD5, G3BP1, G3BP2, GABARAPL2, GADD45GIP1, GAPDH, GAPT, GARRE1, GCA, GCC2, GCNT1, GDI2, GGA1, GGA2, GGNBP2, GHITM, GID8, GINM1, GIT2, GLG1, GLIPR1, GLO1, GLOD4, GLRX, GLRX3, GLTP, GMCL1, GMFB, GMFG, GNAI2, GNAI3, GNAS, GNB1, GNB2, GNB5, GNG5, GNG7, GNL3, GNPAT, GOLGA4, GOLGB1, GON4L, GPANK1, GPATCH8, GPBP1, GPR18, GPR183, GPSM3, GPX4, GRB2, GRHPR, GRK3, GRK6, GRN, GSAP, GSDMD, GSPT1, GSTK1, GSTO1, GSTP1, GTF2A2, GTF2E2, GTF2F1, GTF2H5, GTF2I, GTF2IRD2, GTF3A, GUCD1, GUK1, GYPC, H1-10, H1-2, H2AC6, H2AJ, H2AZ1, H2AZ2, H3-3A, H3-3B, H4C3, HACD4, HADHA, HAGH, HAUS1, HAX1, HBB, HCLS1, HCST, HDAC1, HDAC2, HDAC5, HDAC9, HECTD1, HELZ, HERC4, HERPUD1, HEXA, HGSNAT, HHEX, HIBCH, HIF1A, HIGD1A, HIGD2A, HIKESHI, HINT1, HLA-A, HLA-B, HLA-C, HLA-DMA, HLA-DMB, HLA-DOA, HLA-DOB, HLA-DPA1, HLA-DPB1, HLA-DQA1, HLA-DQA2, HLA-DQB1, HLA-DRA, HLA-DRB1, HLA-DRB5, HLA-E, HLA-F, HMGA1, HMGB1, HMGB2, HMGN1, HMGN2, HMGN3, HNRNPA0, HNRNPA1, HNRNPA2B1, HNRNPA3, HNRNPC, HNRNPD, HNRNPDL, HNRNPF, HNRNPH1, HNRNPH3, HNRNPK, HNRNPL, HNRNPM, HNRNPR, HNRNPU, HNRNPUL1, HP1BP3, HPS1, HPS4, HS3ST1, HSBP1, HSD17B10, HSD17B11, HSF1, HSH2D, HSP90AA1, HSP90AB1, HSP90B1, HSPA4, HSPA5, HSPA8, HSPA9, HSPB1, HSPD1, HSPE1, HSPH1, HTATIP2, HVCN1, IAH1, ICA1L, ICAM2, ICAM3, ICOSLG, IDH2, IDH3B, IDH3G, IDI1, IDS, IER2, IER3IP1, IFI16, IFI27L2, IFITM2, IFNAR1, IFNGR1, IFNGR2, IFRD1, IFT25, IFT57, IGBP1, IK, IKZF1, IKZF3, IL16, IL27RA, IL2RG, IL4R, ILF2, ILF3, IMP3, IMP4, IMPDH2, INPP5D, INSIG1, INTS10, IQCB1, IQGAP1, IQSEC1, IRAG2, IRAK4, IREB2, IRF1, IRF2, IRF3, IRF8, ISCA2, ISCU, ISG15, ISG20, ISG20L2, ITFG2, ITGA4, ITGAE, ITGB1, ITGB1BP1, ITGB2, ITGB3BP, ITGB7, ITM2B, ITM2C, ITPR1, ITSN2, JAGN1, JAK1, JARID2, JCHAIN, JKAMP, JMJD1C, JPT1, JTB, JUN, JUNB, JUND, KANSL1, KARS1, KATNBL1, KCNG1, KDELR2, KDM2B, KDM4B, KDM5A, KGD4, KHDRBS1, KIAA0040, KIF20B, KIF2A, KIF5B, KLF13, KLF2, KLF3, KLF6, KLHDC2, KLHDC3, KLHL24, KMT2A, KMT2E, KPNA6, KPNB1, KRCC1, KRR1, KRT10, KRTCAP2, KTN1, KXD1, LAIR1, LAMP1, LAMTOR1, LAMTOR2, LAMTOR4, LAMTOR5, LAPTM4A, LAPTM5, LARP7, LARS1, LAT2, LBH, LBR, LCN8, LCP1, LDHA, LDHB, LENG8, LGALS1, LGALS9, LIMD2, LITAF, LLPH, LMAN1, LMAN2, LMBRD1, LNPEP, LONP2, LPP, LPXN, LRBA, LRCH4, LRP10, LRPAP1, LRRFIP1, LSM1, LSM10, LSM14A, LSM2, LSM3, LSM4, LSM5, LSM6, LSM7, LSM8, LSP1, LTA4H, LTAP1, LTB, LUC7L3, LY6E, LY86, LY9, LYL1, LYN, LYPLA1, LYRM4, LYRM7, LYSMD2, LYST, LYZ, M6PR, MACF1, MACROD2, MACROH2A1, MAF1, MAGEF1, MAGOH, MALT1, MANBA, MAP1LC3B, MAP2K3, MAP3K1, MAP3K8, MAP4K1, MAP4K2, MAP4K4, MAPK1IP1L, MARCHF1, MARCHF6, MARCHF7, MARCKS, MARCKSL1, MARK2, MARK3, MAT2A, MAT2B, MAX, MBD4, MBD5, MBNL1, MCL1, MCM7, MCRIP1, MCRS1, MCTP2, MCUB, MDH1, MDH2, MDM4, MEA1, MEAF6, MECP2, MED10, MED28, MED30, MED4, MEF2C, MESD, METAP2, METTL21A, METTL23, METTL26, METTL5, METTL8, METTL9, MFF, MFNG, MGMT, MGST3, MIA3, MICAL3, MICOS10, MICOS13, MICU2, MIDEAS, MIEN1, MIER1, MIF, MILR1, MIS18BP1, MITD1, MKNK2, MKRN1, MLF2, MLX, MLXIP, MMADHC, MOB1A, MOB3A, MOB4, MORF4L1, MORF4L2, MPC2, MPEG1, MPG, MPHOSPH8, MPLKIP, MPPE1, MRFAP1, MRPL1, MRPL14, MRPL16, MRPL18, MRPL20, MRPL22, MRPL23, MRPL28, MRPL3, MRPL33, MRPL34, MRPL40, MRPL41, MRPL42, MRPL43, MRPL50, MRPL51, MRPL52, MRPL54, MRPL55, MRPL57, MRPS11, MRPS12, MRPS15, MRPS16, MRPS18B, MRPS18C, MRPS21, MRPS23, MRPS33, MRPS34, MRPS5, MRPS6, MRPS7, MRPS9, MS4A1, MSL3, MSN, MT-ATP6, MT-CO1, MT-CO2, MT-CO3, MT-CYB, MT-ND1, MT-ND2, MT-ND3, MT-ND4, MT-ND4L, MT-ND5, MTCH1, MTDH, MTERF4, MTF2, MTIF3, MTMR14, MTMR9, MTPN, MTRFR, MTSS1, MYC, MYCBP2, MYDGF, MYG1, MYH9, MYL12A, MYL12B, MYL6, MYLIP, MYO1G, MYO9B, MZB1, MZT1, MZT2A, MZT2B, N4BP2L1, N4BP2L2, NAA10, NAA15, NAA20, NAA38, NACA, NAE1, NAGK, NAP1L1, NARF, NARS1, NASP, NAXE, NBN, NCBP2, NCBP2AS2, NCF1, NCF4, NCKAP1L, NCOA3, NCOA4, NCOR1, NDE1, NDFIP1, NDUFA1, NDUFA11, NDUFA12, NDUFA13, NDUFA2, NDUFA3, NDUFA5, NDUFA6, NDUFAB1, NDUFAF3, NDUFAF8, NDUFB1, NDUFB10, NDUFB11, NDUFB2, NDUFB3, NDUFB4, NDUFB5, NDUFB6, NDUFB7, NDUFB8, NDUFB9, NDUFC1, NDUFC2, NDUFS2, NDUFS3, NDUFS4, NDUFS5, NDUFS6, NDUFS7, NDUFS8, NDUFV1, NDUFV2, NDUFV3, NECAP2, NEDD8, NELFCD, NELFE, NEMF, NFATC1, NFATC3, NFKB2, NFKBIA, NFKBID, NFYC, NGLY1, NHLRC3, NHP2, NIBAN3, NICOL1, NIFK, NIN, NIP7, NIPA2, NIPBL, NIPSNAP2, NKTR, NME3, NMT1, NNT, NOC2L, NOC3L, NOL7, NONO, NOP10, NOP53, NOP58, NOSIP, NPC2, NPM1, NR1H2, NR3C1, NRBF2, NRDC, NRROS, NSA2, NSD1, NSD3, NSFL1C, NSMCE1, NSRP1, NSUN2, NSUN5, NT5C, NT5C3A, NTMT1, NUAK2, NUB1, NUBP2, NUCKS1, NUCLEOLIN, NUDC, NUDCD2, NUDCD3, NUDT22, NUDT4, NUDT5, NUFIP2, NUMB, NUP107, NUP160, NUP42, NUP88, NUTF2, OARD1, OAZ1, OCIAD1, OCIAD2, ODC1, OFD1, OGA, OGFR, OGT, OLA1, ORAI2, ORMDL1, OS9, OSBPL8, OSBPL9, OSER1, OSGEP, OST4, OSTC, OSTF1, OTUB1, OXA1L, OXLD1, P2RX5, P2RY10, P2RY14, P2RY8, P4HB, PA2G4, PABPC1, PABPN1, PAFAH1B1, PAFAH1B2, PAIP2, PAK2, PAPOLA, PARK7, PARP1, PARP14, PARVB, PARVG, PAX5, PCBP1, PCBP2, PCDH9, PCF11, PCGF5, PCID2, PCM1, PCMT1, PCMTD1, PCNP, PCSK7, PDAP1, PDCD10, PDCD2, PDCD4, PDCD5, PDCD6, PDCD7, PDE4B, PDE7A, PDHB, PDIA3, PDIA6, PDLIM1, PDLIM2, PDPK1, PDS5B, PEBP1, PES1, PET100, PEX16, PEX2, PFDN1, PFDN2, PFDN4, PFDN5, PFDN6, PFKL, PFN1, PGAM1, PGGT1B, PGK1, PGLS, PHACTR1, PHB1, PHB2, PHC3, PHF1, PHF11, PHF14, PHF20, PHF20L1, PHF3, PHIP, PHKB, PHPT1, PHTF2, PHYKPL, PIAS1, PIH1D1, PIK3CD, PIK3IP1, PILRB, PIM2, PIM3, PIN1, PIN4, PIP4K2A, PIP4P1, PITHD1, PITPNB, PJA2, PKIG, PKM, PLAC8, PLCG2, PLEK, PLEKHA1, PLEKHA2, PLEKHF2, PLEKHJ1, PLEKHO1, PLP2, PLPP5, PMAIP1, PMF1, PMPCB, PNISR, PNKD, PNKP, PNN, PNOC, PNRC1, PNRC2, POLD4, POLE3, POLE4, POLK, POLM, POLR1D, POLR2B, POLR2C, POLR2E, POLR2F, POLR2G, POLR2H, POLR2I, POLR2J, POLR2K, POLR2L, POLR2M, POLR3GL, POLR3K, POMP, POU2AF1, POU2F2, PPA1, PPCS, PPDPF, PPHLN1, PPIA, PPIB, PPIG, PPIL3, PPM1B, PPM1G, PPM1K, PPP1CA, PPP1CB, PPP1CC, PPP1R10, PPP1R11, PPP1R12A, PPP1R14A, PPP1R15A, PPP1R18, PPP1R2, PPP1R3E, PPP1R7, PPP2CA, PPP2R1A, PPP2R2A, PPP2R5C, PPP2R5E, PPP3CA, PPP3CC, PPP4C, PPP4R2, PPP4R3A, PPP6C, PPT1, PQBP1, PRCP, PRDM2, PRDX1, PRDX2, PRDX5, PRDX6, PRELID1, PRKAA1, PRKAR1A, PRKCB, PRKCSH, PRKD3, PRKDC, PRKRA, PRKX, PRMT1, PRMT2, PRP4K, PRPF38B, PRPF40A, PRPF8, PRR13, PRRC2C, PSAP, PSENEN, PSIP1, PSMA1, PSMA2, PSMA3, PSMA4, PSMA5, PSMA6, PSMA7, PSMB1, PSMB10, PSMB2, PSMB3, PSMB4, PSMB6, PSMB7, PSMB8, PSMB9, PSMC1, PSMC2, PSMC3, PSMC5, PSMC6, PSMD11, PSMD13, PSMD2, PSMD3, PSMD4, PSMD6, PSMD7, PSMD8, PSME1, PSME2, PSMF1, PSMG2, PTBP1, PTBP3, PTEN, PTGES3, PTK2B, PTMA, PTOV1, PTP4A2, PTPN1, PTPN2, PTPN6, PTPRA, PTPRC, PTRHD1, PUF60, PUM2, PUM3, PWP1, PXK, PYCARD, PYM1, PYURF, QRSL1, R3HDM2, RAB10, RAB11A, RAB11B, RAB14, RAB2A, RAB30, RAB4A, RAB5C, RAB5IF, RAB6A, RAB7A, RAB8A, RABAC1, RABEP1, RABEP2, RAC1, RAC2, RACK1, RAD21, RAD23A, RAD23B, RAD51C, RAF1, RALGPS2, RALY, RAMAC, RAN, RANBP1, RANGRF, RAP1A, RAP1B, RASA2, RASGRP2, RASGRP3, RASSF1, RASSF5, RB1, RB1CC1, RBBP4, RBBP6, RBBP7, RBCK1, RBIS, RBL2, RBM12B, RBM17, RBM23, RBM25, RBM3, RBM39, RBM4, RBM5, RBM6, RBM7, RBM8A, RBMX, RBMX2, RBPJ, RBX1, RCN2, RCSD1, RDH14, REEP5, REL, RELB, REPIN1, RER1, RERE, RESF1, REST, REV3L, REX1BD, RFC1, RGS14, RGS19, RHBDF2, RHOA, RHOB, RHOF, RHOG, RHOH, RIC3, RIC8A, RICTOR, RIPOR2, RNASE6, RNASEH2B, RNASEH2C, RNASET2, RNF13, RNF138, RNF139, RNF141, RNF145, RNF181, RNF213, RNF4, RNF7, RNGTT, RNH1, RNMT, RNPS1, ROCK1, ROMO1, RPA1, RPA2, RPA3, RPAIN, RPF1, RPIA, RPL10, RPL10A, RPL11, RPL12, RPL13, RPL13A, RPL14, RPL15, RPL17, RPL18, RPL18A, RPL19, RPL21, RPL22, RPL22L1, RPL23, RPL23A, RPL24, RPL26, RPL27, RPL27A, RPL28, RPL29, RPL3, RPL30, RPL31, RPL32, RPL34, RPL35, RPL35A, RPL36, RPL36A, RPL36AL, RPL37, RPL37A, RPL38, RPL39, RPL4, RPL41, RPL5, RPL6, RPL7, RPL7A, RPL7L1, RPL8, RPL9, RPLP0, RPLP1, RPLP2, RPN2, RPP25L, RPRD1A, RPS10, RPS11, RPS12, RPS13, RPS14, RPS15, RPS15A, RPS16, RPS17, RPS18, RPS19, RPS19BP1, RPS2, RPS20, RPS21, RPS23, RPS24, RPS25, RPS26, RPS27, RPS27A, RPS27L, RPS28, RPS29, RPS3, RPS3A, RPS4X, RPS5, RPS6, RPS6KA5, RPS7, RPS8, RPS9, RPSA, RPUSD3, RRAGA, RRAS2, RRP7A, RSBN1L, RSF1, RSL1D1, RSL24D1, RSRC1, RSRC2, RSRP1, RSU1, RTCB, RTF1, RTF2, RTN4, RTRAF, RUBCNL, RUNDC1, RWDD1, S100A10, S100A11, S100A12, S100A4, S100A6, S100A8, S100A9, S1PR4, SAFB, SAFB2, SAMD9, SAP18, SAP30BP, SARAF, SAT1, SAT2, SATB1, SBDS, SCAF11, SCAF4, SCAMP3, SCAND1, SCFD1, SCIMP, SCNM1, SCP2, SCPEP1, SDCBP, SDF4, SDHA, SDHAF2, SDHB, SDHC, SDHD, SDR39U1, SEC11A, SEC11C, SEC22B, SEC31A, SEC61B, SEC61G, SEC62, SEC63, SECISBP2, SEL1L3, SELENOF, SELENOH, SELENOK, SELENOT, SELENOW, SELL, SEM1, SENP6, SEPHS2, SEPTIN1, SEPTIN6, SEPTIN7, SEPTIN9, SERBP1, SERF2, SERP1, SERPINB1, SERPINB6, SET, SETD2, SETD5, SETDB2, SETX, SF1, SF3A2, SF3B1, SF3B2, SF3B5, SF3B6, SFPQ, SFT2D1, SFT2D2, SH2D3A, SH3BGRL, SH3BGRL3, SH3BP5, SH3GLB1, SH3KBP1, SHISA5, SHKBP1, SHMT2, SHOC2, SHPRH, SIAH2, SINHCAF, SIPA1, SIRAL2, SIT1, SIVA1, SKAP1, SKAP2, SKIL, SKP1, SLC25A3, SLC25A37, SLC25A39, SLC25A45, SLC25A5, SLC25A6, SLC2A6, SLC30A7, SLC35E3, SLC35H1, SLC38A1, SLC38A2, SLC39A10, SLC39A3, SLC44A2, SLC50A1, SLIRP, SLTM, SMAD3, SMAGP, SMAP2, SMARCA2, SMARCA5, SMARCB1, SMARCC1, SMARCC2, SMARCD1, SMC3, SMC4, SMC5, SMC6, SMCHD1, SMDT1, SMIM14, SMIM15, SMIM26, SMIM29, SMIM30, SMIM7, SMS, SNAP23, SNAPC5, SNF8, SNRNP27, SNRNP70, SNRPA, SNRPA1, SNRPB, SNRPB2, SNRPC, SNRPD1, SNRPD2, SNRPD3, SNRPE, SNRPF, SNRPG, SNRPN, SNU13, SNW1, SNX10, SNX17, SNX2, SNX22, SNX29, SNX3, SNX5, SNX6, SOD1, SON, SP100, SP110, SP140, SP140L, SPAG7, SPCS1, SPCS2, SPG11, SPG21, SPG7, SPI1, SPIB, SPINT2, SPOP, SPPL2A, SPSB3, SPTSSA, SQSTM1, SREK1, SREK1IP1, SRGN, SRI, SRP14, SRP19, SRP72, SRP9, SRPK2, SRRM1, SRRM2, SRSF1, SRSF10, SRSF11, SRSF2, SRSF3, SRSF4, SRSF5, SRSF6, SRSF7, SRSF8, SRSF9, SS18, SS18L2, SSB, SSBP1, SSBP2, SSBP4, SSH2, SSNA1, SSR1, SSR2, SSR3, SSR4, SSU72, ST13, ST3GAL1, ST6GAL1, STAG1, STAG2, STAG3, STAP1, STARD7, STAT3, STAT6, STIM2, STK17A, STK17B, STK4, STMN1, STMN3, STMP1, STOML2, STRAP, STRBP, STUB1, STX5, STX7, STX8, STXBP2, SUB1, SULF2, SUMF2, SUMO1, SUMO2, SUMO3, SUN1, SUN2, SUPT20H, SUPT4H1, SURF1, SURF2, SURF6, SUZ12, SVBP, SVIP, SWAP70, SYAP1, SYF2, SYK, SYNGR2, SYNJ2BP, SYNRG, SYPL1, SYTL1, TACC1, TADA3, TAF11, TAF12, TAF15, TAF1D, TAF3, TAF7, TAF9, TAGAP, TAGLN2, TALDO1, TANK, TAOK3, TAP1, TAPBP, TARDBP, TATDN1, TAX1BP1, TBC1D1, TBC1D10C, TBC1D17, TBCA, TBCB, TBCC, TBPL1, TCEA1, TCEA2, TCF25, TCF3, TCF4, TCL1A, TCOF1, TCP1, TECR, TENT2, TENT5C, TERF1, TERF2IP, TES, TEX264, TFAM, TFEB, TGFB1, TGFBR2, TGOLN2, THAP5, THOC2, THOC3, THOC7, THRAP3, THUMPD1, THYN1, TIAL1, TIFA, TIMM13, TIMM44, TIMM9, TINF2, TIPRL, TKT, TLE5, TLK1, TLN1, TLR10, TM2D1, TM2D3, TM9SF2, TM9SF3, TMA7, TMBIM4, TMBIM6, TMC6, TMC8, TMCO1, TMED10, TMED2, TMED4, TMED9, TMEM11, TMEM123, TMEM134, TMEM138, TMEM147, TMEM14B, TMEM14C, TMEM154, TMEM156, TMEM160, TMEM165, TMEM179B, TMEM183A, TMEM208, TMEM219, TMEM230, TMEM243, TMEM248, TMEM256, TMEM258, TMEM33, TMEM50A, TMEM59, TMEM60, TMEM63A, TMEM9B, TMF1, TMOD3, TMPO, TMSB10, TMSB4X, TMT1A, TMUB1, TMUB2, TMX1, TMX4, TNFAIP8, TNFRSF13C, TNFRSF14, TNIP1, TNPO3, TNRC6A, TNRC6B, TOMM20, TOMM22, TOMM40, TOMM7, TP53, TPD52, TPI1, TPM3, TPM4, TPR, TPRKB, TPT1, TRA2A, TRA2B, TRADD, TRAF3IP3, TRAF4, TRAF5, TRAM1, TRAPPC1, TRAPPC2, TRAPPC3, TRAPPC4, TRAPPC6A, TRIM13, TRIM22, TRIM33, TRIM38, TRIM44, TRIM56, TRIP11, TRIR, TRMT1, TRMT10C, TRMT112, TRNAU1AP, TSC22D3, TSC22D4, TSLIG1, TSN, TSNAX, TSPAN13, TSPAN3, TSPO, TSPYL1, TSR2, TSSC4, TSTD1, TTC1, TTC14, TTC19, TTC3, TUBA1A, TUBA1B, TUBA4A, TUBB, TUFM, TUT4, TWF2, TXN, TXN2, TXNDC12, TXNIP, TXNL1, TXNL4A, TYMP, TZMP1, U2AF2, U2SURP, UBA2, UBA52, UBA6, UBAC2, UBB, UBC, UBE2B, UBE2D1, UBE2D2, UBE2D3, UBE2E3, UBE2G1, UBE2H, UBE2I, UBE2J1, UBE2J2, UBE2L3, UBE2L6, UBE2N, UBE2V2, UBL3, UBL5, UBL7, UBQLN2, UBTF, UBXN1, UBXN4, UCP2, UFC1, UFM1, UGP2, UNC119, UNC93B1, UPF2, UPF3A, UQCR10, UQCR11, UQCRB, UQCRC2, UQCRFS1, UQCRH, UQCRQ, USE1, USF2, USP1, USP11, USP15, USP16, USP34, USP48, USP6NL, USP8, UTP18, UVRAG, UXT, VAMP2, VAMP8, VAPA, VASP, VBP1, VCP, VCPKMT, VDAC1, VDAC2, VDAC3, VEZF1, VHL, VIM, VMA21, VMA22, VMP1, VOPP1, VPREB3, VPS13C, VPS28, VPS29, VPS35, VPS36, VPS37B, VPS51, VTI1B, WAC, WAS, WASF2, WASHC1, WASHC4, WBP11, WBP2, WDFY4, WDR1, WDR11, WDR77, WDR83OS, WIPF1, WIPI2, WSB1, WTAP, XIAP, XRCC5, XRCC6, XRN2, YAF2, YBX1, YBX3, YDJC, YIF1A, YIPF4, YME1L1, YPEL3, YPEL5, YTHDC1, YTHDF2, YWHAB, YWHAE, YWHAQ, YWHAZ, YY1, ZBTB20, ZBTB35, ZBTB44, ZC3H13, ZC3H15, ZC3HAV1, ZCCHC10, ZCCHC7, ZCRB1, ZEB2, ZFAND1, ZFAND6, ZFP14, ZFP36, ZFP36L1, ZFP36L2, ZFR, ZFX, ZKSCAN1, ZMAT2, ZNF148, ZNF169, ZNF207, ZNF22, ZNF224, ZNF24, ZNF274, ZNF281, ZNF292, ZNF302, ZNF37A, ZNF397, ZNF428, ZNF430, ZNF431, ZNF439, ZNF506, ZNF518A, ZNF580, ZNF581, ZNF638, ZNF644, ZNF655, ZNF706, ZNF721, ZNF75A, ZNF791, ZNG1A, ZNHIT1, ZNHIT3, ZRANB2, ZRSR2
